Paper: PMC9470325
Source: Rummagene, which extracts columns of genes from supplementary tables. Genes are given as human symbols even where the study used another organism, and not in the table's order.

Column: ECAM2022-8092848.nxml--Gene_name
Caption: in Table 5. The target proteins with the best binding energy were given in **Table 6**  Target proteins with the best binding energyCDK2NTRK1TP53CUL3ESR1
Genes (16): CDK2 COPS5 CUL1 CUL3 CUL7 EGFR ESR1 FN1 GRB2 HSP90AA1 MCM2 NTRK1 RNF2 TP53 UBC XPO1

Column: ECAM2022-8092848.nxml--Gene_name_1
Caption: in Table 5. The target proteins with the best binding energy were given in **Table 6**  Target proteins with the best binding energyCDK2NTRK1TP53CUL3ESR1
Genes (16): BRCA1 CAND1 CCDC8 CDC5L EED EP300 HDAC1 HSP90AB1 ITGA4 NPM1 OBSL1 SIRT7 SNW1 VCAM1 VCP YWHAZ

Column: ECAM2022-8092848.nxml--Gene_name_2
Caption: in Table 5. The target proteins with the best binding energy were given in **Table 6**  Target proteins with the best binding energyCDK2NTRK1TP53CUL3ESR1
Genes (16): EWSR1 H3C1 H3C10 H3C11 H3C12 H3C2 H3C3 H3C4 H3C6 H3C7 H3C8 HDAC5 HNRNPA1 HNRNPU HUWE1 RPA1

Column: ECAM2022-8092848.nxml--Gene_name_3
Caption: in Table 5. The target proteins with the best binding energy were given in **Table 6**  Target proteins with the best binding energyCDK2NTRK1TP53CUL3ESR1
Genes (16): CREBBP CUL2 CUL5 EEF1A1 HSPA5 HSPA8 MDM2 PAN2 PARP1 PRKDC RPA2 SUZ12 U2AF2 VHL YWHAE YWHAQ

Column: ECAM2022-8092848.nxml--Gene_name_4
Caption: in Table 5. The target proteins with the best binding energy were given in **Table 6**  Target proteins with the best binding energyCDK2NTRK1TP53CUL3ESR1
Genes (16): ACTB ARRB2 CUL4B EZH2 FLNA FUS H2AX HDAC2 HDAC3 RACK1 RPL10 RPS27A STAU1 TARDBP XRCC6 YWHAG

Column: ECAM2022-8092848.nxml--Gene_name_5
Caption: in Table 5. The target proteins with the best binding energy were given in **Table 6**  Target proteins with the best binding energyCDK2NTRK1TP53CUL3ESR1
Genes (16): EIF4A3 H4C11 H4C12 H4C13 H4C14 H4C2 H4C3 H4C4 H4C5 H4C6 H4C8 HNRNPK ILF3 NUCLEOLIN RPS3 TUBB

Column: ECAM2022-8092848.nxml--Gene_name_6
Caption: in Table 5. The target proteins with the best binding energy were given in **Table 6**  Target proteins with the best binding energyCDK2NTRK1TP53CUL3ESR1
Genes (16): CUL4A DHX9 H4C1 H4C15 H4C16 H4C9 HNRNPM ILF2 PABPC1 RAD21 RPL5 RPL6 RPS2 RPS8 SMARCA4 TUBG1

Column: ECAM2022-8092848.nxml--Target_protein
Caption: in Table 5. The target proteins with the best binding energy were given in **Table 6**  Target proteins with the best binding energyCDK2NTRK1TP53CUL3ESR1
Genes (5): CDK2 CUL3 ESR1 NTRK1 TP53
